Paper: PMC3912470
Source: Rummagene, which extracts columns of genes from supplementary tables. Genes are given as human symbols even where the study used another organism, and not in the table's order.

Column: fonc-04-00012.nxml--Unnamed_0
Caption: a number of groups have investigated epigenetic derepression mechanisms in various gynecologic cancers (Table **1**)  Genes or miRNAs aberrantly regulated via epigenetic derepression mechanisms in gynecologic cancerGENESBRCA2BMP2, 3, 4, 7CAGECLDN3 and CLDN4CLDN3CLDN4HOXA10MALSNCGTUBB3ARID3BBCL3BMI1MAP2K3 and MAPK8NFKB1PTGS2SERPINH1VEGFASOX4miRNAslet-7imiR-149, miR-203, and mIR-375miR-26a, miR-143, miR-145, miR-99a, miR-203, miR-513, miR-29a, and miR-199a
Genes (16): ARID3B BCL3 BMI1 BRCA2 CLDN3 CLDN4 DDX53 HOXA10 MAL NFKB1 PTGS2 SERPINH1 SNCG SOX4 TUBB3 VEGFA
